Paper: PMC12220419
Source: Rummagene, which extracts columns of genes from supplementary tables. Genes are given as human symbols even where the study used another organism, and not in the table's order.

Column: 12886_2025_4186_MOESM3_ESM.xlsx-table_1-Gene_Names
Genes (51): A2M ALDH3A1 ALDOC APOA1 APOA2 ATP5F1A B4GAT1 BCHE C1S CALR CDH2 CFB CHGA CNTN2 CRTAC1 CTSB CTSL FGA GC GGH GNS HEXA HSPA8 KLKB1 KRT2 KRT6B KRT9 LGALS3BP LMAN2 LRP1 NCAM1 NRCAM NTM PEBP4 PLBD2 PLG PRKCSH PSAP QSOX1 RNASE1 RNASE4 SERPINA5 SPARC SPOCK1 SPON1 SPP1 TF TMEM132A TPP1 VASN VEGFA

Column: 12886_2025_4186_MOESM3_ESM.xlsx-table_2-Gene_Names
Genes (27): ALDOC ASAH1 ATP5F1A B2M C7 CALR CLSTN1 CPQ CRYGC CTSB EFNA1 F10 FCN3 FGA FSTL1 GM2A HEXA HGFAC LCN1 NELL2 PIGR PLBD2 PSAP SERPINA5 SPON1 TPP1 TTR

Column: 12886_2025_4186_MOESM3_ESM.xlsx-table_3-Gene_Names
Genes (76): AFM ALDOC APOA1 ATP5F1A ATP6AP2 B4GAT1 C1RL C1S C2 C5 C7 CALR CDH5 CFB CFH CHGA CHID1 CLSTN1 CNTNAP2 COL1A1 CPQ CRTAC1 CTSB DKK3 DSC3 ENPP2 FAH FBN1 FGA FUCA2 GC GGH HEXA HSPA8 IGFBP6 IGFBP7 ITGBL1 KRT2 KRT9 LECT2 LGALS3BP LMAN2 LRP1 LYPD3 LYZ MMP2 MST1 NCAM1 NELL2 NPC2 NRXN3 NTM PEBP4 PLBD2 PLG PRELP PSAP PTGDS RNASE1 RNASE4 SERPINA1 SERPINA5 SERPINF1 SERPING1 SEZ6 SPARC SPOCK1 SPON1 SPP1 TF TIMP1 TIMP2 TMEM132A TPP1 TTR VEGFA
